Source: Rummagene, which extracts columns of genes from supplementary tables. Genes are given as human symbols even where the study used another organism, and not in the table's order.

Genes (12): DHX9, HNRNPU, IGF2BP1, KLF4, MAX, MYC, PABPC1, PAIP1, STRAP, SYNCRIP, YBX1, ZNF711
Column: 41598_2020_75428_MOESM1_ESM.docx-0-primer_for_CRISPR_lines
Caption: 10 s and 60 °C for 30 s. The primer is listed in Table **S1**  Supplementary Information 1

Genes (11): APOOL, PANK2, PCED1A, POF1B, PSMA8, PTPRA, RALY, RNF24, TAF4B, VPS16, ZNF711
Column: 41598_2020_75428_MOESM1_ESM.docx-5-Genes_within_window
Caption: 10 s and 60 °C for 30 s. The primer is listed in Table **S1**  Supplementary Information 1

Genes (10): CSDE1, DHX9, HNRNPU, MAX, MYC, PABPC1, PAIP1, STRAP, SYNCRIP, YBX1
Column: 41598_2020_75428_MOESM1_ESM.docx-7-
Caption: 10 s and 60 °C for 30 s. The primer is listed in Table **S1**  Supplementary Information 1

Paper: PMC7591910
